Paper: PMC8384880
Source: Rummagene, which extracts columns of genes from supplementary tables. Genes are given as human symbols even where the study used another organism, and not in the table's order.

Column: 41467_2021_25177_MOESM8_ESM.xlsx-Sheet1-Supplementary_Data_4_The_reported_and_potentially_novel_druggable_alterations
Caption: matched the current target arms with over 200 distinct genetic alterations. Databases such as DEPO6**4**  Supplementary Data 4
Genes (31): PTEN NF1 KIT BRCA1 CCND2 FGFR3 NF2 PIK3CA NRAS AKT3 CDK6 DDR2 FGFR1 SMO GNA11 FGFR4 ERBB2 FGFR2 AKT1 CCND1 TSC2 MTOR EGFR BRAF TSC1 BRCA2 CDK4 PTCH1 CCND3 GNAQ MET

Column: 41467_2021_25177_MOESM7_ESM.xlsx-Sheet1-Unnamed_2
Caption: PIK**3**  Supplementary Data 3
Genes (32): GNAQ KIT BRCA1 NRAS CCND3 TSC1 AKT1 NF1 GNA11 NTRK2 AKT3 MET ERBB2 FGFR4 CCND2 FGFR3 DDR2 CDK6 TSC2 CDK4 FGFR1 BRAF MTOR EGFR BRCA2 NF2 PTCH1 PIK3CA SMO CCND1 PTEN FGFR2

Column: 41467_2021_25177_MOESM9_ESM.xlsx-Sheet1-Unnamed_1
Caption: for treating BLCA with FGFR3 mutation and an early clinical study showed that AMG **5**  Supplementary Data 5
Genes (18): BRCA1 BRAF PTEN TSC1 PIK3CA NRAS BRCA2 PTCH1 MTOR EGFR ERBB2 FGFR1 CDK6 NF1 MET CCND1 CCND3 FGFR3
